Paper: PMC11836371
Gene lists read by software from the paper's tables and supplementary files (Rummagene). Names were converted to human gene symbols, whatever the organism studied; row order is not kept.

Column: 41467_2025_56893_MOESM4_ESM.xlsx-Figure3B-Enzyme
Genes (5): NEIL1, NUDT1, SMUG1, APEX1, OGG1
